Paper: PMC12767705
Gene lists read by software from the paper's tables and supplementary files (Rummagene). Names were converted to human gene symbols, whatever the organism studied; row order is not kept.

Column: mmc1.pdf-0-DNMT3A
Genes (19): DROSHA, EBF1, EGFR, EP300, EPHA3, EPHA5, EPHB1, ERBB2, ERBB3, ERBB4, ERCC2, ESR1, FAT1, FAT4, FBN2, FBXW7, FGFR2, FGFR3, FHIT

Column: mmc1.pdf-0-FOXA1
Genes (23): BRCA2, ERBB2, FBXW7, FOXP1, GATA3, GNAS, GPHN, GRIN2A, HLA-A, HNF1A, HRAS, IDH1, IDH2, IL6ST, JAK1, JAK2, KDM6A, KDR, KEAP1, KIT, KMT2A, KMT2C, PALB2

Column: mmc1.pdf-0-KMT2D
Genes (22): ESR1, IDH2, KEAP1, KRAS, LPP, LRP1B, MAP2K4, MAP3K1, MDM2, MDM4, MED12, MET, MGA, MLH1, MSH6, MYCN, NCOR1, NCOR2, NF1, NFE2L2, NOTCH1, PDGFRA

Column: mmc1.pdf-0-Unnamed_1
Genes (7): KIT, RB1, RET, SMAD4, STK11, TCF7L2, TERT

Column: mmc1.pdf-0-TP53
Genes (12): KRAS, STK11, TP53, TRRAP, TSC1, TSC2, TSHR, TSPOAP1, VHL, ZFHX3, ZNF521, ZNF536
